Paper: PMC9575041
Gene lists read by software from the paper's tables and supplementary files (Rummagene). Names were converted to human gene symbols, whatever the organism studied; row order is not kept.

Column: Table_1.xls-Supplement_Table_1_NK-IMMPORT-Supplement_Table_1_NK_Cell_related_Genes_from_IMMPORT
Caption: immport portal website contains 134 NRGs that are related to NK cells (https://www.immport.org/resource) ( **Supplementary Table 1**)  Click here for additional data file
Genes (134): ARAF BID BRAF CASP3 CD244 CD247 CD48 CHP1 CHP2 CSF2 FAS FASLG FCER1G FCGR3A FCGR3B FYN GRB2 GZMB HCST HLA-A HLA-B HLA-C HLA-E HLA-G HRAS ICAM1 ICAM2 IFNA1 IFNA10 IFNA13 IFNA14 IFNA16 IFNA17 IFNA2 IFNA21 IFNA4 IFNA5 IFNA6 IFNA7 IFNA8 IFNAR1 IFNAR2 IFNB1 IFNG IFNGR1 IFNGR2 ITGAL ITGB2 KIR2DL1 KIR2DL2 KIR2DL3 KIR2DL4 KIR2DL5A KIR2DS1 KIR2DS3 KIR2DS4 KIR2DS5 KIR3DL1 KIR3DL2 KLRC1 KLRC2 KLRC3 KLRD1 KLRK1 KRAS LAT LCK LCP2 MAP2K1 MAP2K2 MAPK1 MAPK3 MICA MICB NCR1 NCR2 NCR3 NFAT5 NFATC1 NFATC2 NFATC3 NFATC4 NRAS PAK1 PIK3CA PIK3CB PIK3CD PIK3CG PIK3R1 PIK3R2 PIK3R3 PIK3R5 PLCG1 PLCG2 PPP3CA PPP3CB PPP3CC PPP3R1 PPP3R2 PRF1 PRKCA PRKCB PRKCG PTK2B PTPN11 PTPN6 RAC1 RAC2 RAC3 RAF1 SH2D1A SH2D1B SH3BP2 SHC1 SHC2 SHC3 SHC4 SOS1 SOS2 SYK TNF TNFRSF10A TNFRSF10B TNFRSF10C TNFRSF10D TNFSF10 TYROBP ULBP1 ULBP2 ULBP3 VAV1 VAV2 VAV3 ZAP70

Column: Table_2.xls-Sheet1-Unnamed_1
Caption: Molecular Signature Database (MSigDB) covers 18 NK cells associated Gene Ontology (GO) pathways ( **Supplementary Table 2**)  Click here for additional data file
Genes (8): AP1G1 AP3B1 AXL CCL2 CD160 CLEC2D ELF4 HLA-A

Column: Table_2.xls-Sheet1-Unnamed_2
Caption: Molecular Signature Database (MSigDB) covers 18 NK cells associated Gene Ontology (GO) pathways ( **Supplementary Table 2**)  Click here for additional data file
Genes (12): ARRB2 AXL CCL3 CD226 CD244 CD70 CORO1A FLT3LG GAS6 HLA-B HLA-E IKBKG

Column: Table_2.xls-Sheet1-Unnamed_3
Caption: Molecular Signature Database (MSigDB) covers 18 NK cells associated Gene Ontology (GO) pathways ( **Supplementary Table 2**)  Click here for additional data file
Genes (13): BAG6 BLOC1S3 CADM1 CCL4 CD96 CEACAM1 CORO1A DNMT3B HLA-E HLA-F IL15 IL2RG MICA

Column: Table_2.xls-Sheet1-Unnamed_4
Caption: Molecular Signature Database (MSigDB) covers 18 NK cells associated Gene Ontology (GO) pathways ( **Supplementary Table 2**)  Click here for additional data file
Genes (15): BLOC1S3 CCL5 CD160 CLNK CRTAM GATA2 HLA-F HLA-G IL12B IL2RG KAT7 KLRC2 MICB NLRC4 PGLYRP2

Column: Table_2.xls-Sheet1-Unnamed_5
Caption: Molecular Signature Database (MSigDB) covers 18 NK cells associated Gene Ontology (GO) pathways ( **Supplementary Table 2**)  Click here for additional data file
Genes (16): CASP8 CCL7 CD226 DCAF15 HAVCR2 HLA-E IFNA1 IL15 IL2RG KLRF2 KNSTRN MERTK PGLYRP3 PRF1 RAET1E SERPINB4

Column: Table_2.xls-Sheet1-Unnamed_6
Caption: Molecular Signature Database (MSigDB) covers 18 NK cells associated Gene Ontology (GO) pathways ( **Supplementary Table 2**)  Click here for additional data file
Genes (16): CD2 CD96 CXCL14 FGR HLA-F IFNA10 IL12A IL18 JAK3 LAMP1 NLRC4 PGLYRP2 PRDM1 PRKCD RAET1G SERPINB9

Column: Table_2.xls-Sheet1-Unnamed_7
Caption: Molecular Signature Database (MSigDB) covers 18 NK cells associated Gene Ontology (GO) pathways ( **Supplementary Table 2**)  Click here for additional data file
Genes (15): CD244 CEACAM1 FLT3LG HLA-G IFNA13 IL12B IL23A KLRC4-KLRK1 KNSTRN PGLYRP3 PGM3 RAB27A SH2D1A STAT5B ULBP1

Column: Table_2.xls-Sheet1-Unnamed_8
Caption: Molecular Signature Database (MSigDB) covers 18 NK cells associated Gene Ontology (GO) pathways ( **Supplementary Table 2**)  Click here for additional data file
Genes (15): CEBPG CLEC12B CLNK GAS6 IFNA14 IL23R KIR2DL4 KLRK1 LYST NECTIN2 PIK3CD STXBP2 TOX ULBP2 UNC13D

Column: Table_2.xls-Sheet1-Unnamed_9
Caption: Molecular Signature Database (MSigDB) covers 18 NK cells associated Gene Ontology (GO) pathways ( **Supplementary Table 2**)  Click here for additional data file
Genes (16): CLEC12B CLNK CORO1A HAVCR2 IFNA16 LEP NLRC4 PIK3CD PRDM1 PVR RAET1G ULBP3 UNC13D VAMP7 XCL1 ZBTB1

Column: Table_2.xls-Sheet1-Unnamed_10
Caption: Molecular Signature Database (MSigDB) covers 18 NK cells associated Gene Ontology (GO) pathways ( **Supplementary Table 2**)  Click here for additional data file
Genes (11): CLEC2A CRK DCAF15 HLA-E IFNA17 PGM3 PIK3CG PTPN22 PTPRC WIPF1 ZNF683

Column: Table_2.xls-Sheet1-Unnamed_11
Caption: Molecular Signature Database (MSigDB) covers 18 NK cells associated Gene Ontology (GO) pathways ( **Supplementary Table 2**)  Click here for additional data file
Genes (10): CLNK CRTAM ELF4 HLA-F IFNA2 PIK3CD RABL3 STAT5B XCL1 XIAP

Column: Table_2.xls-Sheet1-Unnamed_12
Caption: Molecular Signature Database (MSigDB) covers 18 NK cells associated Gene Ontology (GO) pathways ( **Supplementary Table 2**)  Click here for additional data file
Genes (7): CORO1A FGR HAVCR2 IFNA21 IL12A RAG1 SP3

Column: Table_2.xls-Sheet1-Unnamed_13
Caption: Molecular Signature Database (MSigDB) covers 18 NK cells associated Gene Ontology (GO) pathways ( **Supplementary Table 2**)  Click here for additional data file
Genes (7): CRK FLT3LG HLA-A IFNA4 IL12B RAG2 STAT5B

Column: Table_2.xls-Sheet1-Unnamed_14
Caption: Molecular Signature Database (MSigDB) covers 18 NK cells associated Gene Ontology (GO) pathways ( **Supplementary Table 2**)  Click here for additional data file
Genes (7): CRTAM GAS6 HLA-B IFNA5 IL15 SP110 TOX

Column: Table_2.xls-Sheet1-Unnamed_15
Caption: Molecular Signature Database (MSigDB) covers 18 NK cells associated Gene Ontology (GO) pathways ( **Supplementary Table 2**)  Click here for additional data file
Genes (6): GZMB HAVCR2 HLA-E IFNA6 IL18 TUSC2

Column: Table_2.xls-Sheet1-Unnamed_16
Caption: Molecular Signature Database (MSigDB) covers 18 NK cells associated Gene Ontology (GO) pathways ( **Supplementary Table 2**)  Click here for additional data file
Genes (6): HAVCR2 HLA-E HLA-F IFNA7 IL23A TYRO3

Column: Table_2.xls-Sheet1-Unnamed_17
Caption: Molecular Signature Database (MSigDB) covers 18 NK cells associated Gene Ontology (GO) pathways ( **Supplementary Table 2**)  Click here for additional data file
Genes (6): HLA-A HLA-F HLA-G IFNA8 IL23R ZBTB1

Column: Table_2.xls-Sheet1-Unnamed_18
Caption: Molecular Signature Database (MSigDB) covers 18 NK cells associated Gene Ontology (GO) pathways ( **Supplementary Table 2**)  Click here for additional data file
Genes (6): HLA-B IFNA1 IFNB1 IL12A KLRC2 ZNF683

Column: Table_2.xls-Sheet1-Unnamed_19
Caption: Molecular Signature Database (MSigDB) covers 18 NK cells associated Gene Ontology (GO) pathways ( **Supplementary Table 2**)  Click here for additional data file
Genes (5): HLA-E IFNA10 IFNE IL12B LAMP1

Column: Table_2.xls-Sheet1-Unnamed_20
Caption: Molecular Signature Database (MSigDB) covers 18 NK cells associated Gene Ontology (GO) pathways ( **Supplementary Table 2**)  Click here for additional data file
Genes (5): HLA-F IFNA13 IFNK IL18RAP LEP

Column: Table_2.xls-Sheet1-Unnamed_21
Caption: Molecular Signature Database (MSigDB) covers 18 NK cells associated Gene Ontology (GO) pathways ( **Supplementary Table 2**)  Click here for additional data file
Genes (5): HLA-G IFNA14 IFNW1 IL21 MICA

Column: Table_2.xls-Sheet1-Unnamed_22
Caption: Molecular Signature Database (MSigDB) covers 18 NK cells associated Gene Ontology (GO) pathways ( **Supplementary Table 2**)  Click here for additional data file
Genes (5): IFNA16 IL12A IL12B KIR2DL4 PGLYRP2

Column: Table_2.xls-Sheet1-Unnamed_23
Caption: Molecular Signature Database (MSigDB) covers 18 NK cells associated Gene Ontology (GO) pathways ( **Supplementary Table 2**)  Click here for additional data file
Genes (5): IFNA17 IL12B KLRC1 KLRC2 PGLYRP3

Column: Table_2.xls-Sheet1-Unnamed_24
Caption: Molecular Signature Database (MSigDB) covers 18 NK cells associated Gene Ontology (GO) pathways ( **Supplementary Table 2**)  Click here for additional data file
Genes (5): IFNA2 IL18 KLRC2 KLRF2 PIBF1

Column: Table_2.xls-Sheet1-Unnamed_25
Caption: Molecular Signature Database (MSigDB) covers 18 NK cells associated Gene Ontology (GO) pathways ( **Supplementary Table 2**)  Click here for additional data file
Genes (5): IFNA21 IL18RAP KLRC4-KLRK1 LAMP1 PRDM1

Column: Table_2.xls-Sheet1-Unnamed_26
Caption: Molecular Signature Database (MSigDB) covers 18 NK cells associated Gene Ontology (GO) pathways ( **Supplementary Table 2**)  Click here for additional data file
Genes (5): IFNA4 IL21 KLRD1 PGLYRP2 PTPN22

Column: Table_2.xls-Sheet1-Unnamed_27
Caption: Molecular Signature Database (MSigDB) covers 18 NK cells associated Gene Ontology (GO) pathways ( **Supplementary Table 2**)  Click here for additional data file
Genes (5): IFNA5 KIR2DL4 KLRK1 PGLYRP3 RHBDD3

Column: Table_2.xls-Sheet1-Unnamed_28
Caption: Molecular Signature Database (MSigDB) covers 18 NK cells associated Gene Ontology (GO) pathways ( **Supplementary Table 2**)  Click here for additional data file
Genes (5): IFNA6 KIR3DL1 LAG3 RAB27A STAT5B

Column: Table_2.xls-Sheet1-Unnamed_29
Caption: Molecular Signature Database (MSigDB) covers 18 NK cells associated Gene Ontology (GO) pathways ( **Supplementary Table 2**)  Click here for additional data file
Genes (5): IFNA7 KLRC1 LAMP1 TICAM1 UNC13D

Column: Table_2.xls-Sheet1-Unnamed_30
Caption: Molecular Signature Database (MSigDB) covers 18 NK cells associated Gene Ontology (GO) pathways ( **Supplementary Table 2**)  Click here for additional data file
Genes (5): IFNA8 KLRC2 LEP TOX VAMP7

Column: Table_2.xls-Sheet1-Unnamed_31
Caption: Molecular Signature Database (MSigDB) covers 18 NK cells associated Gene Ontology (GO) pathways ( **Supplementary Table 2**)  Click here for additional data file
Genes (5): IFNB1 KLRC4-KLRK1 LGALS9 TYROBP ZNF683
